Paper: PMC10997552
Gene lists read by software from the paper's tables and supplementary files (Rummagene). Names were converted to human gene symbols, whatever the organism studied; row order is not kept.

Column: 10875_2024_1682_MOESM4_ESM.xlsx-All_biallelic-Unnamed_1; 10875_2024_1682_MOESM4_ESM.xlsx-All_biallelic-Unnamed_2
Genes (38): TOMM5 TMEM132D PITPNM2 ATG9B LRRN1 PER1 RNF213 TLR8 PCNT DNAH17 GOLGA6L1 SH3TC1 MYO15B SEMA4C ARAP1 TBCD ST3GAL5 SETMAR VWF PHACTR1 EPPK1 RGS3 AFMID TNC MASP1 ZNF467 ENGASE SKIC2 SUMF1 PDE8A ZNF777 DNAH11 TRIL TNXB PHYH HDGFL2 CPVL PSMB9
